Paper: PMC9973353
Source: Rummagene, which extracts columns of genes from supplementary tables. Genes are given as human symbols even where the study used another organism, and not in the table's order.

Column: mbio.03280-22-s0006.xlsx-Sheet1-Gene_Names_1
Genes (22): INHBA, C1QTNF1, PTPRN, CCL3, CCL3L1, MGST1, TNFAIP6, CAVIN4, CXCL2, IL6, IL1B, GCKR, IL1RN, HBA2, CXCL8, NUDT3, LAD1, GJB2, CXCL3, IL1A, KCNJ2, SERPINB2
